Source: Rummagene, which extracts columns of genes from supplementary tables. Genes are given as human symbols even where the study used another organism, and not in the table's order.

Genes (8): SCN4A SCN10A SCN1A SCN3A SCN8A SCN9A SCN5A SCN2A
Column: 13578_2020_Article_430.nxml--Channel
Caption: neurons participates in action potential generation, which is required for transmission of pain information. Nav**1**  Summary of voltage-gated sodium channel distribution and the related channelopathyNav1.1Nav1.2Nav1.3Nav1.4Nav1.5Nav1.6Nav1.7Nav1.8Nav1.9

Paper: PMC7247163
